Paper: PMC12857184
Source: Rummagene, which extracts columns of genes from supplementary tables. Genes are given as human symbols even where the study used another organism, and not in the table's order.

Column: mmc1.docx-0-Prime_name1
Genes (10): CREM HSPA6 ID1 NFIL3 NR4A2 NRIP1 PML PYGO2 SCARA3 SIM2
